Paper: PMC11458589
Gene lists read by software from the paper's tables and supplementary files (Rummagene). Names were converted to human gene symbols, whatever the organism studied; row order is not kept.

Column: 41467_2024_Article_52216.nxml-Table_2-Gene
Genes (6): CHGA, FABP1, MUC2, SLC39A4, SLC39A5, VIL1
